Paper: PMC12871551
Source: Rummagene, which extracts columns of genes from supplementary tables. Genes are given as human symbols even where the study used another organism, and not in the table's order.

Column: FEB4-16-432-s001.xlsx-Table_S2-Table_S2_List_of_primer_sequences_used_for_real_time_PCR
Genes (20): CXCL10, TNC, IL6, CD274, ACTA2, IDO1, CXCL1, MT-CO2, ITGA11, PDGFRA, CXCL5, CXCL12, CCL5, CCL7, CCL8, CXCL9, PDGFRB, GAPDH, CXCL11, CCL2
